Source: Rummagene, which extracts columns of genes from supplementary tables. Genes are given as human symbols even where the study used another organism, and not in the table's order.

Genes (13): TP53, CTNNB1, MAP3K1, TERT, ARID1A, JAK1, CREBBP, MSH2, SETD2, MEN1, RB1, ATRX, PRKAR1A
Column: crc-26-0581_supplementary_table_s2_suppst2.xlsx-SNV-Gene

Paper: PMC13799701
